Source: Rummagene, which extracts columns of genes from supplementary tables. Genes are given as human symbols even where the study used another organism, and not in the table's order.

Genes (8): GABRA6 DNAH7 PTCHD1 CAMTA1 ARSD FAT3 HUWE1 NRXN1
Column: v1.xml-Table_3-Gene

Paper: PMC7404709
